Gene lists read by software from the paper's tables and supplementary files (Rummagene). Names were converted to human gene symbols, whatever the organism studied; row order is not kept.

Genes (21): ABHD18, AGL, ALS2, ARF5, ARSI, ASCC3, CDYL, CFAP276, CFAP44, DNAH6, FBXO41, LAMA2, LRP2, NRCAM, PCDH7, PCDHA7, RAVER2, SCAF8, TAP2, UNC5A, ZFAND2B
Column: 12864_2025_12225_MOESM1_ESM.pdf-0-Gene_ID

Genes (22): ABCA3, ATP10A, BRAF, CARMIL3, CCDC144A, CIBAR2, DPY19L3, FOXE1, HECTD2, KDM2B, KIAA1328, MKRN3, MTNAP1, NBEA, NPAS3, OR6C1, RP1L1, SMO, TRPM7, VEZF1, ZNF598, ZNF627
Column: 12864_2025_12225_MOESM1_ESM.pdf-1-Gene_ID

Genes (7): DDRGK1, DLGAP4, KMT2B, NOVA2, TPX2, ZNF304, ZNF561
Column: 12864_2025_12225_MOESM1_ESM.pdf-2-Gene_ID

Paper: PMC12607106
